Paper: PMC9554357 (part 1 of 4)
Gene lists read by software from the paper's tables and supplementary files (Rummagene). Names were converted to human gene symbols, whatever the organism studied; row order is not kept.

Column: Table1.xls-GSE38941-id
Caption: Click here for additional data file
Genes (2043): A1BG, A1CF, AADAC, AADAT, AASS, ABAT, ABCA5, ABCA6, ABCA8, ABCB10, ABCB4, ABCC1, ABCC2, ABCC5, ABCC9, ABCG1, ABCG5, ABCG8, ABHD15, ABHD6, ABRACL, ACACA, ACACB, ACADL, ACADM, ACADS, ACADSB, ACAT1, ACAT2, ACE2, ACMSD, ACOT12, ACOT4, ACOT6, ACOX2, ACP4, ACP5, ACSL1, ACSL4, ACSM2A, ACSM2B, ACSM3, ACSM5, ACSS2, ACSS3, ACTB, ACTR3C, ACTRT3, ACVR1C, ADA, ADA2, ADAM28, ADAMDEC1, ADAMTS12, ADAMTS17, ADAMTS2, ADAMTSL3, ADAP2, ADCY1, ADCY7, ADD3, ADGRA3, ADGRD1, ADGRE1, ADGRE2, ADGRG7, ADH1A, ADH1B, ADH1C, ADH4, ADH6, ADHFE1, ADI1, ADIPOR2, ADK, ADORA3, ADRA1A, ADRB2, AEBP1, AFM, AGBL2, AGL, AGPAT2, AGPAT4, AGT, AGXT, AGXT2, AHNAK2, AHSG, AIF1, AIFM1, AIG1, AIM2, AJUBA, AK3, AKAP1, AKAP12, AKR1B1, AKR1B10, AKR1C4, AKR1D1, AKTIP, ALAS1, ALB, ALDH1L1, ALDH2, ALDH3A1, ALDH4A1, ALDH5A1, ALDH6A1, ALDH7A1, ALDH8A1, ALDOA, ALDOB, ALDOC, ALKAL2, ALOX5AP, ALPK2, ALS2, AMBP, AMDHD1, AMPD3, ANG, ANGPTL3, ANGPTL4, ANGPTL8, ANKRD22, ANKRD36, ANKRD36B, ANKRD46, ANKRD55, ANKS1A, ANLN, ANO3, ANO5, ANXA10, ANXA13, ANXA2, ANXA3, ANXA4, ANXA5, AOAH, AOC1, AOX1, AP1M2, AP1S2, AP2S1, APCS, APH1B, APMAP, APOA1, APOA5, APOB, APOBEC3B, APOBEC3G, APOC2, APOC3, APOF, APOH, APOM, APOOL, AQP1, AQP11, AQP9, AR, ARFGAP3, ARG1, ARHGAP18, ARHGAP25, ARHGAP30, ARHGAP4, ARHGAP9, ARHGDIB, ARHGEF10L, ARHGEF18, ARHGEF26, ARHGEF3, ARHGEF6, ARK2C, ARL14, ARL4C, ARL4D, ARL5B, ARL6IP5, ARPC1B, ARPC2, ARPC3, ARRB2, ARRDC2, ARSL, AS3MT, ASGR1, ASGR2, ASL, ASPG, ASPHD2, ASPM, ASS1, ATF5, ATF7IP2, ATG16L2, ATG2B, ATL1, ATP13A2, ATP2B2, ATP5ME, ATP7B, ATRAID, ATRN, AUH, AURKA, AVPR1A, AZGP1, B2M, B3GAT1, BAAT, BACE2, BASP1, BBOX1, BCAP31, BCAT1, BCHE, BCKDHB, BCL11B, BCL2A1, BCO2, BDH1, BEX1, BEX2, BEX4, BGN, BHMT, BHMT2, BICC1, BIN2, BKGD, BLM, BLNK, BMAL1, BMF, BMP2, BNIP3, BNIP3L, BTG2, BTK, BTN3A1, BTN3A2, BTN3A3, BUB1B, C12orf75, C16orf54, C19orf33, C1D, C1QA, C1QB, C1QC, C1R, C1RL, C1S, C1orf115, C1orf116, C1orf162, C1orf226, C1orf54, C2, C2orf72, C3, C3AR1, C3orf80, C4BPA, C4BPB, C5, C5AR1, C6, C8A, C8B, C8G, C9, CA2, CA5A, CAAP1, CABYR, CALHM6, CAMK2N1, CAP1, CAPG, CAPN5, CAPN7, CAPNS1, CARD6, CASP1, CAV1, CAVIN3, CBLB, CBR3, CBS, CCDC102B, CCDC146, CCDC198, CCDC3, CCDC80, CCDC85C, CCDC9B, CCL16, CCL18, CCL19, CCL2, CCL20, CCL23, CCL4, CCL5, CCN1, CCN2, CCN4, CCNA2, CCNB1, CCND1, CCND3, CCR1, CCR10, CCR2, CCR5, CCR7, CCRL2, CCT6B, CD163, CD163L1, CD2, CD226, CD24, CD247, CD27, CD300A, CD300LF, CD33, CD36, CD38, CD3D, CD3G, CD44, CD48, CD52, CD53, CD55, CD59, CD5L, CD63, CD72, CD74, CD84, CD86, CD8A, CD93, CDA, CDC14B, CDC20, CDC37L1, CDC42EP5, CDC7, CDCA7L, CDH5, CDHR5, CDKN3, CDO1, CDR2L, CEACAM6, CEBPA, CEBPG, CECR2, CELF2, CENPE, CENPF, CENPK, CENPM, CENPU, CENPV, CENPW, CEP55, CERS2, CERS4, CES2, CES5A, CETP, CFAP418, CFB, CFD, CFH, CFHR2, CFHR3, CFHR4, CFHR5, CFI, CFL2, CFP, CFTR, CGN, CHI3L1, CHL1, CHN2, CHPT1, CHST11, CHST12, CHST4, CHSY3, CHTF18, CIDEB, CIDEC, CILP, CISH, CKLF, CKS2, CLDN10, CLDN12, CLDN14, CLDN2, CLEC10A, CLEC11A, CLEC2B, CLGN, CLIC1, CLIC2, CLIC6, CLIP4, CLPX, CLRN3, CLSTN1, CLTRN, CLU, CMKLR1, CMTM7, CMTM8, CNDP1, CNGA1, CNRIP1, CNTLN, CNTN3, CNTRL, COBLL1, COL10A1, COL16A1, COL1A1, COL1A2, COL3A1, COL4A1, COL4A2, COL5A1, COL5A2, COL6A2, COL6A3, COLEC10, COLEC11, COMP, COQ10A, CORO1A, COTL1, COX6B1, COX7A1, COXFA4L3, CP, CPB2, CPEB3, CPN1, CPN2, CPNE2, CPNE5, CPS1, CPVL, CR1, CRACR2B, CRAT, CREB3L3, CRIP1, CRLS1, CROT, CRP, CRYAB, CRYZ, CSF1R, CSF2RB, CSF3R, CSNK1E, CSRP1, CSRP2, CST7, CTBP2, CTBS, CTH, CTHRC1, CTNNA3, CTPS1, CTSA, CTSB, CTSC, CTSD, CTSE, CTSH, CTSK, CTSS, CUX2, CXCL1, CXCL12, CXCL13, CXCL14, CXCL16, CXCL2, CXCL5, CXCL6, CXCL8, CXCL9, CXCR2, CXCR4, CXCR6, CXorf65, CYB5A, CYBA, CYP1A1, CYP1A2, CYP26A1, CYP27A1, CYP2A6, CYP2A7, CYP2B6, CYP2C18, CYP2C19, CYP2C8, CYP2C9, CYP2E1, CYP2J2, CYP39A1, CYP3A4, CYP3A43, CYP3A5, CYP3A7-CYP3A51P, CYP4A11, CYP4F11, CYP4F2, CYP4F3, CYP7A1, CYP7B1, CYP8B1, CYRIA, CYSLTR1, CYTIP, DAO, DBN1, DCAF10, DCDC2, DCPH1, DCXR, DDB2, DDC, DECR2, DEF6, DEFA4, DEFB1, DENND1C, DENND4A, DEPDC1B, DEPDC7, DEXI, DGAT2, DHCR24, DHCR7, DHODH, DHRS13, DHRS2, DHRS9, DHTKD1, DIO1, DIRAS3, DLGAP5, DMBT1, DMGDH, DMKN, DMXL2, DNAH5, DNAJA3, DNAJB9, DNAJC12, DNAJC19, DNAJC5B, DNASE1L3, DOCK10, DOCK11, DOCK2, DOCK8, DOK2, DOK3, DORIP1, DPEP2, DPP4, DPYS, DPYSL2, DRAM2, DTL, DTWD2, DTX1, DTX4, DUSP10, DUSP4, DUSP5, DYNLT1, DYNLT2B, DYSF, E2F3, E2F8, EBI3, EBP, EBPL, ECHDC2, ECHDC3, ECHS1, ECI2, ECM1, ECM2, EDN1, EFEMP2, EFNA1, EHF, EHHADH, EID3, EIF3D, EIF3G, ELF4, ELFN1, ELOVL2, ELOVL6, ELOVL7, EMILIN1, EMP2, EMP3, ENDOD1, ENPEP, ENPP1, ENPP2, ENPP4, ENTPD1, ENTPD5, EOMES, EPB41L2, EPB41L3, EPB41L4B, EPB41L5, EPCAM, EPHX2, EPS8L3, EPSTI1, ERLIN1, ERO1B, ERRFI1, ESRP1, ETFDH, ETFRF1, ETNK2, ETNPPL, ETS2, EVA1A, EVA1C, EVI2A, EVI2B, EXPH5, F10, F11, F12, F13B, F2, F3, F5, F7, F9, FAAH2, FABP1, FABP3, FABP5, FAM110C, FAM184A, FAM20A, FAM3B, FAM8A1, FANCC, FANCG, FANCI, FAP, FAT1, FAU, FBLIM1, FBLN2, FBLN5, FBN1, FBXO17, FCAMR, FCER1G, FCGR2A, FCGR2B, FCGR3B, FCGRT, FCHO2, FCN1, FCN3, FCRL5, FDX1, FERMT3, FETUB, FGA, FGB, FGD2, FGD3, FGG, FGGY, FGL1, FGL2, FGR, FH, FHL2, FIG4, FILIP1L, FITM1, FJX1, FLNA, FMNL2, FMO3, FMO4, FMO5, FMOD, FNBP1, FNDC1, FOLR2, FOXA1, FOXA3, FOXM1, FOXQ1, FPR1, FPR3, FRK, FRY, FST, FSTL1, FSTL3, FTCD, FTH1, FXYD1, FXYD2, FXYD5, FYB1, FYB2, FZD5, G6PC1, G6PD, GAB2, GABRP, GADD45G, GALNT7, GAPT, GAS2, GAS2L3, GAS6, GASK1A, GATM, GBA3, GBE1, GBP5, GC, GCDH, GCGR, GCH1, GCHFR, GCKR, GCLC, GCNT3, GEM, GFM1, GFPT1, GFRA1, GGCX, GGH, GGT5, GGTA1, GHR, GIMAP1, GIMAP2, GIMAP4, GIMAP6, GIMAP7, GINS1, GIPC2, GJA1, GJA4, GJB1, GJB2, GK, GLA, GLCE, GLDC, GLIPR1, GLIPR2, GLMP, GLS2, GLT1D1, GLUD1, GLUD2, GLUL, GLYAT, GLYCTK, GM2A, GMFG, GMNN, GNA15, GNAI2, GNB4, GNE, GNLY, GNMT, GNPDA1, GNPNAT1, GOLT1A, GOT1, GPAM, GPER1, GPHN, GPLD1, GPN3, GPNMB, GPR137B, GPR146, GPR160, GPR171, GPR18, GPR183, GPR34, GPR37, GPR65, GPR88, GPRIN3, GPT2, GPX1, GPX3, GPX7, GPX8, GRAMD1C, GRB14, GREM2, GRHL1, GRHPR, GRK3, GRN, GRPEL1, GRTP1, GSTA1, GSTP1, GSTT1, GSTT2, GSTZ1, GTSF1, GYG1, GYG2, GYS2, GZMA, GZMB, GZMH, GZMK, H1-0, H2AZ1, HAAO, HABP2, HACL1, HADH, HAL, HAMP, HAO1, HAO2, HAPLN4, HAVCR2, HBD, HCK, HCLS1, HCST, HEG1, HELLS, HENMT1, HES4, HGD, HGFAC, HHEX, HHIP, HIBADH, HIBCH, HIGD1A, HJV, HK1, HK3, HLA-A, HLA-B, HLA-C, HLA-DMA, HLA-DMB, HLA-DPA1, HLA-DPB1, HLA-DQA1, HLA-DQB1, HLA-DRA, HLA-E, HLA-F, HLA-G, HLF, HMCN1, HMGCL, HMGCR, HMGCS1, HMGCS2, HMGN2, HMGN4, HMMR, HMOX1, HOGA1, HOMER2, HOOK1, HP, HPGD, HPN, HPR, HPSE, HPX, HRG, HS3ST2, HS3ST3A1, HS3ST3B1, HSBP1L1, HSD11B1, HSD17B2, HSD17B6, HSPA2, HSPA5, HSPB1, HTR2B, HTRA4, HYAL1, ICAM2, ID1, ID3, IDH2, IER3, IFI16, IFI27, IFI27L2, IFITM1, IFNGR1, IGBP1, IGF1, IGFALS, IGFBP1, IGFBP2, IGFBP3, IGFBP7, IGK, IGLL5, IGSF6, IGSF9, IL10RA, IL13RA1, IL17RB, IL18, IL18RAP, IL1RAP, IL21R, IL2RA, IL2RB, IL2RG, IL32, IL7, IL7R, IMPA1, IMPA2, IMPDH2, INAVA, INHBA, INHBC, INHBE, INMT, INPP5D, INSIG1, INTS6L, IP6K3, IPCEF1, IQGAP1, IRAG2, IRAK3, IRF6, IRF8, ISG20, ISLR, ISM1, ISOC1, ITCH, ITGA2, ITGA3, ITGA4, ITGAL, ITGAM, ITGAV, ITGB2, ITGBL1, ITIH1, ITIH2, ITIH3, ITIH4, ITK, ITM2A, ITM2C, IVD, IYD, JADE3, JAML, JCHAIN, JPT1, KANK4, KAT2B, KBTBD11, KBTBD6, KBTBD7, KCNA3, KCNAB2, KCND3, KCNJ10, KCNK6, KCNN2, KCNT2, KCTD12, KDSR, KHK, KIF11, KIF20A, KIF21A, KIF21B, KIF23, KIF4A, KLB, KLF15, KLF5, KLHDC2, KLHL15, KLHL6, KLKB1, KLRB1, KLRF1, KMO, KNG1, KPNA2, KRT18, KRT19, KRT23, KRT6B, KRT7, KRT8, LACTB2, LAIR1, LAMB1, LAMB3, LAMP3, LAMP5, LAMTOR4, LAPTM5, LARP1B, LAX1, LBH, LBP, LCAT, LCK, LCMT1, LCN2, LCP1, LCP2, LDHB, LDHD, LDOC1, LEAP2, LECT2, LGALS1, LGALS2, LGALS3, LGALS3BP, LGALS4, LGALS9, LGMN, LHFPL2, LIF, LILRA3, LILRB1, LILRB2, LILRB5, LIMA1, LIN7C, LIPA, LIPC, LIPG, LMAN1, LNX1, LNX2, LOC728392, LOXL1, LPA, LPAR2, LPCAT1, LPCAT3, LPGAT1, LPIN2, LPXN, LRG1, LRIF1, LRP6, LRRC2, LRRC31, LRRC32, LSM7, LSP1, LSS, LST1, LTBP2, LUM, LXN, LY75, LY86, LY96, LYPD6B, LYRM7, LYZ, M6PR, MACO1, MACROH2A1, MAD1L1, MAF1, MAFB, MAGT1, MAML2, MAN1A1, MAN1C1, MAN2B1, MANBA, MAOA, MAP1B, MAP2, MAP2K1, MAP3K8, MAP4K1, MAP7, MAPK13, MAPRE1, MARCKS, MARCKSL1, MARCO, MASP2, MAT1A, MATCAP2, MBL2, MBNL3, MCAM, MCC, MCEE, MCEMP1, MCM2, MCM5, MCOLN1, MCUB, MED15, MEGF9, MELK, MELTF, METRNL, MFAP4, MFSD1, MFSD2A, MGP, MGST1, MIA2, MIA3, MICAL1, MICB, MICU3, MID1IP1, MIF, MIF4GD, MINPP1, MIS18BP1, MKI67, MLIP, MLLT11, MLLT3, MLXIPL, MMAA, MMAB, MMACHC, MME, MMP1, MMP10, MMP7, MMRN1, MMUT, MNDA, MOCOS, MOCS2, MOGAT2, MOXD1, MPC1, MPC2, MPEG1, MPP1, MPPED1, MPV17, MRAS, MRC1, MRC2, MRPL46, MRPS21, MS4A14, MS4A4A, MS4A6A, MS4A6E, MS4A7, MSMO1, MST1, MT1F, MT1G, MT1H, MT1M, MT1X, MTCH2, MTCL1, MTFR1, MTHFD1, MTHFD2L, MTM1, MTMR4, MTRR, MTTP, MTUS1, MX2, MXI1, MXRA5, MXRA8, MYBL1, MYH10, MYL12B, MYL6B, MYO10, MYO1B, MYO1F, MYO1G, MYOF, MYOM1, MYOM2, MYRIP, MZB1, N4BP2, NADK2, NAGK, NAGS, NAIP, NAMPT, NAP1L1, NAP1L3, NAT2, NBDY, NCAPD2, NCAPG, NCEH1, NCF1, NCF2, NCF4, NCK2, NCKAP1L, NCOR2, NDC80, NDN, NDUFV2, NECTIN3, NEU4, NEURL1B, NEURL2, NEXN, NFE2L3, NFIL3, NFKBIE, NGEF, NIBAN1, NICOL1, NID2, NINJ1, NIT2, NKG7, NLRC3, NLRC4, NME5, NNMT, NNT, NOP10, NOSIP, NOSTRIN, NPC2, NPL, NQO1, NR0B2, NR1D2, NR1H3, NR1H4, NR1I2, NR1I3, NR3C2, NR5A2, NRBF2, NRTN, NT5E, NTN4, NUDT1, NUDT12, NUDT13, NUDT6, NUDT7, NUF2, NUP35, NUS1, NUSAP1, NXN, NXPE3, OAZ1, OCLN, OGDHL, OLFML2B, OLFML3, OPLAH, ORC6, ORM1, ORMDL3, OSBP, OSBPL3, OST4, OTC, P2RX5, P2RY1, P2RY12, P2RY13, P2RY8, P3H4, PABPC3, PAG1, PAIP2B, PALLD, PALM2AKAP2, PALM3, PAMR1, PANK1, PAPLN, PAPSS1, PAPSS2, PAQR5, PAQR8, PAQR9, PARVG, PBK, PBLD, PC, PCBD1, PCED1B, PCGF6, PCLAF, PCNA, PCOLCE2, PCSK5, PCSK9, PCTP, PCYOX1, PCYOX1L, PDGFA, PDIA3, PDIA4, PDK4, PDLIM1, PDP2, PDSS2, PDZK1, PDZK1IP1, PEBP1, PECAM1, PEMT, PEX13, PEX3, PFDN5, PFKFB1, PFKFB3, PFKP, PFN1, PGCKA1, PGLYRP2, PGM1, PGRMC1, PHF19, PHYH, PID1, PIK3AP1, PIK3C2G, PIK3CG, PILRA, PIM2, PIPOX, PIWIL4, PKIB, PKM, PKP2, PLA1A, PLA2G12B, PLA2G2A, PLA2G7, PLAC8, PLAGL1, PLAT, PLBD1, PLD3, PLEK, PLEKHA6, PLEKHB2, PLEKHO1, PLEKHO2, PLG, PLGLB2, PLIN4, PLP2, PLPP2, PLPP4, PLPPR1, PLS1, PLS3, PLSCR4, PLTP, PLXDC2, PMAIP1, PMEPA1, PNMA8A, PNOC, PNPLA3, PON1, PON3, PPARA, PPL, PPM1E, PPM1M, PPP1R14A, PPP1R16B, PPP1R18, PPP1R1A, PPP1R3B, PPP1R3C, PPP2R1B, PPT1, PRAG1, PRAM1, PRC1, PRDM1, PREX1, PRF1, PRG4, PRKAA1, PRKD2, PRKX, PROC, PROCR, PRODH2, PROM1, PROS1, PROX1, PROZ, PRR11, PRRG4, PRSS23, PRTFDC1, PRXL2B, PSAP, PSAT1, PSMB10, PSMB9, PTGDS, PTGER2, PTP4A1, PTPN3, PTPN6, PTPRC, PTPRCAP, PTPRF, PTTG1, PVRIG, PXDC1, PXDN, PXMP2, PYCARD, PYHIN1, PZP, QDPR, QPCT, QPRT, RAB15, RAB17, RAB25, RAB27A, RAB31, RAB33A, RAB33B, RAB38, RAB42, RAC2, RACGAP1, RAD51AP1, RALA, RAMP1, RAPGEF4, RAPH1, RARRES1, RARRES2, RASEF, RASGRP1, RASL10A, RASSF2, RBKS, RBMXL1, RBP1, RBP4, RBP5, RBP7, RCC2, RCL1, RCN3, RCSD1, RDH10, RDH16, REEP6, RELN, REPS2, RET, RFXANK, RGCC, RGL1, RGN, RGS1, RGS10, RGS18, RGS19, RGS2, RGS4, RHBDF2, RHOBTB1, RHOG, RHOH, RHOU, RHPN2, RIDA, RMDN2, RMND5A, RNASE1, RNASE2, RNASE4, RNASE6, RNASEH2A, RNASET2, RND1, RNF128, RNF135, ROBO1, ROMO1, RORC, RPL11, RPL12, RPL19, RPL29, RPL35, RPL36, RPL8, RPRD1B, RPS19, RPS25, RPS5, RPS6KA1, RRAS, RRM2, RSPH1, RSPO3, RTL8C, RTP3, RUBCNL, RUNDC3B, RUNX3, S100A11, S100A12, S100A4, S100A6, S100A8, S100A9, S100P, SALL1, SAMD3, SAMD5, SAMD9L, SAMHD1, SAMSN1, SAR1B, SASH3, SAT1, SC5D, SCAND3, SCD, SCG5, SCML1, SCN1B, SCOC, SCP2, SCRN1, SDC2, SDC3, SEC14L1, SEC14L2, SEC24B, SEC63, SECTM1, SEL1L, SEL1L3, SELE, SELENOI, SELENOM, SELENOW, SELL, SELPLG, SEMA4B, SEMA4D, SEPHS2, SEPSECS, SERINC5, SERPINA1, SERPINA10, SERPINA3, SERPINA4, SERPINA5, SERPINA6, SERPINA7, SERPINC1, SERPIND1, SERPINE2, SERPINF1, SERPINF2, SERPING1, SESN1, SF3B5, SFN, SFXN1, SFXN3, SGK2, SGO2, SGPP1, SGPP2, SH3BGRL, SH3BGRL2, SH3BGRL3, SH3BP5, SH3RF3, SHCBP1, SHFL, SHROOM2, SIDT1, SIGLEC1, SIGLEC10, SIGLEC11, SIGLEC9, SIM1, SINHCAF, SIRPB2, SLA, SLAIN1, SLAMF7, SLAMF8, SLC10A1, SLC12A2, SLC13A5, SLC15A2, SLC15A3, SLC16A10, SLC16A2, SLC16A6, SLC17A2, SLC18B1, SLC19A2, SLC19A3, SLC1A1, SLC22A1, SLC22A15, SLC22A25, SLC22A3, SLC22A7, SLC22A9, SLC23A1, SLC25A15, SLC25A18, SLC25A33, SLC25A36, SLC25A43, SLC25A47, SLC25A6, SLC26A11, SLC27A2, SLC27A5, SLC28A1, SLC28A3, SLC2A10, SLC2A2, SLC2A6, SLC30A1, SLC30A10, SLC31A1, SLC33A1, SLC35A3, SLC35C1, SLC35D1, SLC35F2, SLC37A2, SLC37A4, SLC38A3, SLC38A4, SLC38A6, SLC39A10, SLC39A14, SLC39A4, SLC39A5, SLC40A1, SLC41A2, SLC43A1, SLC44A1, SLC44A2, SLC45A4, SLC47A1, SLC5A6, SLC67A2, SLC6A1, SLC6A12, SLC6A16, SLC75A1, SLC7A2, SLC7A7, SLC7A9, SLC9B2, SLCO1B1, SLCO1B3, SLCO4C1, SLFN12, SLIT2, SLITRK3, SLPI, SMAD1, SMAP2, SMIM14, SMIM3, SMLR1, SMN1, SMOC1, SMS, SNRPD2, SNTB1, SNX6, SOCS6, SOD2, SORD, SOWAHA, SOX4, SOX9, SPA17, SPARC, SPATA20, SPATS2, SPC25, SPDYE2, SPINK1, SPINT2, SPP1, SPP2, SPPL2A, SPRYD4, SPTLC3, SQLE, SRD5A1, SRD5A2, SREBF1, SRGN, SRP14, SRPX, SRPX2, SSTR1, SSUH2, ST3GAL6, ST6GAL1, ST6GAL2, ST8SIA4, STARD4, STARD5, STBD1, STEAP1, STEAP3, STING1, STK10, STK39, STK4, STRADB, SUCLG2, SUGCT, SULT2A1, SUOX, SUSD1, SUSD2, SYBU, SYK, SYT13, SYT17, SYTL1, SYTL2, SYTL3, TACC3, TADA1, TAGLN, TAP1, TASL, TAT, TBC1D10C, TBC1D24, TBC1D8B, TBCB, TBX15, TBXAS1, TCAIM, TCEA3, TCEAL9, TCF19, TCF4, TCHH, TCIRG1, TCN2, TDO2, TDRD6, TDRP, TENM1, TENM2, TENT5C, TESC, TF, TFPI, TFR2, TGFB1I1, TGFBI, THBS1, THBS2, THEMIS, THEMIS2, THNSL1, THRB, THRSP, THY1, TIGD2, TIMD4, TIMM23B, TIMP1, TIMP2, TIPE2, TLCD2, TLCD4, TLR4, TLR5, TLR8, TM4SF5, TM7SF2, TMC4, TMC6, TMC8, TMCC3, TMED5, TMED6, TMEM106C, TMEM147, TMEM14A, TMEM154, TMEM160, TMEM170B, TMEM176A, TMEM176B, TMEM182, TMEM184B, TMEM192, TMEM200A, TMEM220, TMEM243, TMEM254, TMEM268, TMEM38B, TMEM41B, TMEM45A, TMEM45B, TMEM51, TMEM53, TMEM54, TMEM64, TMEM91, TMEM97, TMOD1, TMPRSS3, TMSB10, TMSB4X, TNC, TNFAIP2, TNFAIP8, TNFRSF17, TNFRSF1B, TNFRSF21, TNFSF13B, TNFSF14, TNFSF15, TOM1L1, TOP2A, TOP6BL, TPD52L1, TPM1, TPM4, TPP1, TPST1, TPX2, TRAF3IP3, TRAF5, TRAPPC1, TRAPPC5, TREM2, TRIB3, TRIM16, TRIM22, TRIM38, TRIM55, TRIM59, TRIP13, TRMT11, TRNP1, TRPM8, TSFM, TSLP, TSPAN12, TSPAN14, TSPAN15, TSPAN4, TSPAN6, TSPAN8, TSPO, TTC36, TTC39C, TTC6, TTK, TTLL1, TTPA, TTPAL, TTR, TUBA1A, TUBB2A, TUBB2B, TUBB6, TVP23B, TXNIP, TYROBP, UBA52, UBASH3A, UBE2C, UBE2QL1, UBE2S, UBE2T, UCP2, UGCG, UGP2, UGT2B15, UGT2B4, UGT3A1, UHRF1, UNC5CL, UPB1, USH1C, USP43, VASP, VAT1, VAV1, VCAM1, VCAN, VEGFA, VGLL4, VILL, VIM, VMO1, VNN1, VOPP1, VPS37B, VRK1, VSIG10L, VSIG4, VSIR, VTCN1, VWA8, VXN, WASF3, WDR54, WDR72, WFDC1, WIPF1, WNK3, WNT2, WWC3, XDH, XK, XPNPEP2, XRN2, YPEL3, YWHAB, ZAP70, ZBTB21, ZBTB4, ZBTB42, ZC2HC1C, ZC3H12D, ZCCHC14, ZDHHC9, ZEB2, ZFAND1, ZFAND2A, ZFP3, ZG16, ZG16B, ZNF185, ZNF266, ZNF320, ZNF385B, ZNF439, ZNF580, ZNF581, ZNF684, ZNF83, ZNF880, ZNRF3, ZRANB1, ZSCAN31, ZWINT, ZYG11A, ZYX
